Source: Rummagene, which extracts columns of genes from supplementary tables. Genes are given as human symbols even where the study used another organism, and not in the table's order.

Genes (8): SOST IL6 CXCL10 TNF IL10 TNFRSF11B IL13 IL5
Column: ijms-24-08594.nxml--BM_Source
Caption: follows: IL-6, IL-13, IL10, IL-5, IP-10, TNF-a, and regulators of bone homeostasis: OPG, SOST (**Table 3**)  Paracrine activity of MMSCs from rat hindlimb bone marrowsLevel, pg/mLIL-5IL-6IL-10IL-13IP-10TNF-aOPGSOST

Paper: PMC10218136
